Paper: PMC10257664
Source: Rummagene, which extracts columns of genes from supplementary tables. Genes are given as human symbols even where the study used another organism, and not in the table's order.

Column: 41467_2023_39225_MOESM1_ESM.pdf-2-Unnamed_2
Caption: low LD chemo, and the following three enrolled treated with high LD chemo (Fig. **1A**)  Supplementary Information
Genes (23): TTN IGBP1 AKAP6 KDM4A ATG9A NCAPG2 TGFBRAP1 TCF25 TXNIP ZZEF1 ERBIN DENND2B IDH3B PAQR6 ZSWIM8 SLC25A46 GSTZ1 ANOS1 SPIN3 NNT SUSD2 NPAT RADIL
